Source: Rummagene, which extracts columns of genes from supplementary tables. Genes are given as human symbols even where the study used another organism, and not in the table's order.

Genes (1043): RCN3 POLR3F SPZ1 TUBB3 RXRA CARMIL2 AK5 JARID2 AOX1 PRPF40B ACOX1 SLC12A7 LY96 GPC6 ERF ALDH16A1 RNF157 SDC4 CYP27A1 HIRA DDR2 LRRC14 SEMA4G PABPC1L ZNF773 ILF3 BRPF1 EXOC6 NCBP3 THUMPD2 KBTBD11 MAP1A OPRK1 ASTN2 SLC7A7 ANKRD52 MRPS25 TFF3 ALDH1L1 POC1A ADGRL2 CMYA5 EYA2 GMIP HEY1 TAF1C TGFB1 SLC25A14 PURA SLC2A10 ZFAND1 POGZ TANC1 MYO1F KCNC3 QTRT1 MAPK11 SLC17A3 DHX34 ACTR6 DRC10 TSEN2 TMEM35A GRIPAP1 UBE2J2 ZGLP1 DNASE1L2 FASTKD1 MAN2B2 ACAD8 MED27 OGT COPS3 TMEM67 FIRRM PPIE CEP72 JAG2 ATOSB CD80 CHRNB2 ISM1 SHANK1 LRFN1 DDX41 SEMA5B POFUT2 TPM1 EPHA5 EHHADH BTD RBM25 ANKLE2 DNAJB2 POLE2 DOK3 CNTROB RPA2 SOX30 GTF3C5 ITIH3 EHD3 ANAPC7 C2 KRT6A LETM2 DHX30 SLFN14 SNX32 GRIN2D KIF20A DNM1 MYBPC1 POLA1 NCDN BAP1 GMEB2 PID1 DNAJC10 BRF1 LLGL2 MRPL9 MAP4K2 WDR88 STEAP1B ATP2B2 ASPN BTK DNAJC1 PAXIP1 CARMIL3 SKA3 STEAP4 SLC37A3 TFAP4 NVL ADRA2A NOD1 EED GPNMB AMIGO3 C9 MC1R NPRL3 VARS1 UBAC1 DNAJC2 AGAP2 ZBTB8B UBE2S GJA4 NSD2 FBXO41 ULBP1 LOXL3 OFD1 TAF11 SUV39H1 MINDY1 HSD17B3 GDAP1L1 ZNF250 RHOT2 HMMR ANKMY1 APOE ACADVL B3GNT4 FANCG MGRN1 SPOCK3 SVIL MGAT3 GPRC6A EME1 POLE ARVCF DOT1L CNOT3 MAU2 MYO1H SCP2 MATN4 ZSWIM4 GALNTL6 HAUS3 CELF1 FBXL19 CDK20 SALL4 SAAL1 PKP4 PLEKHG4 SIDT1 NEXN ACSS3 NDST2 CCP110 SCARB2 MGAM CC2D1A DVL3 AARSD1 CCDC120 PPEF2 SKOR1 PRRT2 SERPINI1 SEMA4F TNRC6A TENT5B FBF1 REPIN1 SPAG5 CAPN11 EXOSC9 CMTM1 BTNL9 GRIN1 PPP4R1 ARHGAP45 PRMT1 SATB1 TAF1D SLC2A6 ZNF697 ZNF268 ESRRA UBAP1L FOXN4 TMEM232 COL3A1 PIP5KL1 COBL NBEAL2 NHLH1 PTPN23 SLC6A1 EPHA4 CLASRP PCDH12 ENPP7 PCARE ZNF251 UGGT1 XKR4 DEGS1 LLGL1 BRD1 SLC4A5 TSEN54 NEBL AGRN KIF23 COL1A1 AKAP8 FBRSL1 CRYBB1 NDNF FSCN1 WNT16 ABCB6 CD37 BICRA MAP2K7 PPP1R3B MAMDC4 OTOF THBS2 TMEM266 SLC45A3 LTB4R2 FMN1 GREB1 RANGAP1 ERBIN OSBPL10 CRYZL1 ZBED5 KCNN4 TCOF1 CD1C C1orf159 CHRM3 DLGAP3 HTRA2 STIL VCL DGKD HCN1 GRM2 CCM2 SLC13A3 CAD NUDT7 ELAVL1 SLC16A14 IRF7 DNMBP MAB21L1 NTRK3 AMPD2 PLEK2 MAP3K11 CCDC17 SH2B2 CNOT9 ZFC3H1 LGALS9 MARK4 SAE1 TDRD5 TTLL6 ZNF618 FKBP15 HOXA2 AKT2 AJM1 COL18A1 FMNL1 DNAH17 ITPR2 FCHO1 PPP2R5B RBM5 SLC12A9 CENPT JOSD1 ATG2A PLEKHD1 MGLL C1QTNF3 VWCE UCN ZNF784 IRAG1 MYO9B GALNT12 FPGS MGAT5B ADAMTS13 RECQL5 ZNF513 DMBX1 ZNF346 IGFALS PTER ISYNA1 MSC CADPS GTPBP3 MPP4 SIGLEC7 FANCE NIPA1 RAPGEF1 AHRR CCNA1 IL21R TNK2 LAPTM4B ESRP1 CYFIP2 MEGF11 PDAP1 ITGAX PPP1R16A FBRS F12 PKN3 ALDOB TPCN1 ZNF429 CPT1A WT1 PHF21A PRKN DIAPH1 MAGI2 TSPOAP1 ZBTB20 SFRP1 RBM19 OLFML1 PLXNA1 CSPP1 CLK2 KCNJ14 SEL1L3 TP63 GOLGA1 DBF4 MATN2 NCAPH PSD PHRF1 PIK3C2B ACOT8 CASKIN1 PHKA2 CHFR ALS2 NOD2 CDON KEAP1 NIBAN1 ACP2 TTLL10 SCIN TAF3 EYA1 RTN3 IFI44 GLCCI1 GALC TCFL5 SFMBT1 ITGAM DLL4 ZBTB34 ZNF768 FLYWCH1 NOC2L ARHGAP17 CORO7 PTGIS B3GLCT CDC42EP4 PTEN ABAT SCARF1 DCST2 ZNF202 EPHA1 ALG13 ZNF793 ATP8B1 ZNF446 ARL6IP1 CLEC4F NCKAP5 MYPOP ANKRD13D CD38 SIGLEC1 ARIH2 STOX2 NCSTN LZTR1 GUCY2C KRT32 CBX3 POTEC IP6K2 LONP1 HBQ1 KCNG4 TNPO2 FGF13 NOL10 PARM1 KIF14 NKAIN4 NUB1 YJEFN3 PACS2 LAS1L WHRN HKDC1 LRP8 TTYH1 SH3BP2 ALDH2 CDK9 NPHP3 C1QTNF12 HSF2BP TOR3A RARS1 POLD1 RABL6 LMOD1 LTF BEND7 PCCA SCAF4 TRA2B TNFRSF25 TCERG1 HOPX WDR90 RTN4R PSORS1C1 RIPOR1 IL9R MBD6 UBE2T WFIKKN1 PSMD2 SLC38A4 PRELID1 NCAPD3 ZNF134 ACAD9 MLLT1 KY MAP3K12 CFP CLEC18C MED22 UPP1 INPP4A GNL1 KLHL17 NADSYN1 QRICH1 SEMA3E SMARCA4 PLCL1 CCDC116 FBXL2 PHAF1 CD14 ZNF160 OVCH1 ATRNL1 IRF9 AMIGO1 FMNL3 MAST1 MEIS2 CHD5 ZNF425 RTBDN SLC2A4 RASGRP3 ARHGEF2 CEACAM1 PUM3 WDR12 HPS1 PTPDC1 PLD4 CACNB1 CYP1B1 KCNV2 RHBDF1 FOXP2 DNHD1 NUP210 PMPCA ZNF467 NXF1 KIF26A MAFG ZSCAN1 C18orf54 STS TOPBP1 TAOK2 LDHA FMO4 HSPA9 ERGIC1 FOXG1 GDI1 TAF4 PCF11 ANKRD18A MAST2 RBM44 SETD5 FLAD1 EXOC3L2 CUL7 ULK3 BAAT POLR3C FOXN1 SP140 XPO1 ODAD1 EPDR1 PSMA7 KIFC2 IBSP AMBP ANAPC4 COL4A6 SLC44A4 LTB ARHGAP11A CLIC6 HMGXB3 ZNF814 SPARCL1 BANP TEDC2 TOP6BL LTV1 SCNM1 ANO8 HOXD9 GNPDA1 CCDC88B RBM15B DSN1 TRAF4 FNDC1 PLXND1 MS4A3 PLPPR2 CRIP2 DROSHA SUMF2 TEKT3 ASXL1 ASXL3 ZC3H12D EFCAB8 KIF21B TEX10 TONSL DDX11 CARD8 DDX39B CBX2 CPT1B NOS3 NRDC IKBKB KRT9 PDZRN4 SENP3 ELAPOR1 TIPARP EDA ARF5 ERAP1 ZFPL1 MPP2 VPS37D MAPKAPK2 AVIL WFS1 DDX39A UNC13A FBXO17 LRSAM1 ZNF337 MMP20 GK PLXNA4 ENTPD8 LTBP3 WDR62 RINL SORCS1 KCNAB1 H3C2 DHX37 CCDC110 PTPRO PARP11 VWA5B2 ULK2 TMEM151B ADAMTS12 SF3B1 B4GALNT4 NUCLEOLIN SLC75A1 CPNE1 PCNT CDO1 TRAIP ADORA3 TSNAXIP1 SYNGAP1 TMEM151A GPR161 MCTP1 CREB5 ZBTB2 ATAD5 PRUNE2 NOL6 FGD2 POLR3E PLOD3 NOTCH3 CATSPER2 SEMA3A UBE2O ESPL1 OGFR CDK5RAP2 KLHL6 KCNK9 FOSB TIMMDC1 ZNF75A PRDM10 ACSBG2 NUDT12 RIOK1 SELPLG PILRB BAIAP2L1 SLC16A3 SLC4A2 AANAT SAFB2 CNOT10 TTC21B DCAF13 MZF1 DCST1 PPM1N ABCC5 LMTK1 CBARP ALDH3B2 CLEC14A LRRC45 MAD2L2 TNRC18 SYTL2 NAB1 RIC8A PITPNM1 CKM ZBBX ASPDH TBC1D26 LCP1 MCM6 TJAP1 ANGPTL1 KCNH7 PRND STX6 KCTD16 NOP56 ZNF335 PANK4 SMC4 SF1 B4GALT6 MRPL58 MED30 PDCD2L GPR132 KLC1 ZNF549 C8orf76 DYM DMWD OSGEPL1 MSH2 HAL NLRP12 ABTB1 ALB AGXT GNAL MPP7 NDOR1 CRB2 SBF1 EXOC7 BRCA1 CSE1L RUFY1 CNTN5 COL8A1 APEX1 KLHDC8A CLSTN3 RAD54B ARPC1A PKD1 FANCC SUPT7L WLS CCDC14 CCDC191 PHF21B PTPRN2 NEURL4 MCM10 EWSR1 MBOAT7 MCF2L CANT1 SRSF4 SLC23A3 SNW1 CDH24 TFG TMEM132C PGBD3 AGAP3 KCNMB1 ZGPAT UNK KHSRP MYH11 PLEKHA6 TMC6 EHMT2 ABCD4 SLC34A3 SERPINE2 REXO4 SACK1D SSUH2 DLGAP1 DEUP1 UBAP2L AFF3 SEMA4D TACC2 ACOX2 GIGYF1 IQCN PCDH10 ZNF512B CLK4 KALRN COL20A1 JTB EIF4G1 DIPK1C DAXX NEFH SLC9A5 FYN LIN7B NKPD1 DPEP3 HOXB6 CLCN7 SECISBP2 RHBG SAFB NEK11 PHACTR1 RBM33 GPS2 SERPINC1 ZNF790 PKMYT1 RMND5B SSR1 OBSL1 TRMT1 TDRD9 RFX1 SPNS2 GEMIN8 KIF7 MBNL2 DMD FLCN CAPN14 FOXK2 SHISA7 SPATA18 PISD NOL8 KAT2A INPP5B PDCD4 IGSF21 SIN3B CALR3 CHD1L TTLL9 CRP HNRNPR NKAPL OR13J1 SAMD4B ABCA8 CPD SLC26A11 FOXN3 CUL1 ADPRS MYLK3 DNMT1 RDH11 ZNF274 ASB2 TIMM29 PRPF31 MINPP1 ELL KRT15 SLC17A9 EIF2S2 TRPC4 TRIM45 AP1S1 NR2C2AP SETD1A UNC5D RAB11FIP2 BAHCC1 HIC2 FOXK1 HNRNPK IL11RA AKAP3 RNFT2 DNAH14 XRCC1 ZNF232 POLR1A ZMYND10 MPHOSPH9 HSPA12B PTPN12 ATP1A2 ABCF3 ADCY6 SLC38A6 SPATA20 ZNF541 SEC16B FBXO43 FLT4 CCHCR1 EPB41L4B CCDC40 FUS PIK3R1 BMP6 SGPP2 BCR MCTP2 CD86 SLC60A2 NCAPH2 WNT10B MYLK ZNF584 NUP188 PYCR2 MEX3A TSHZ3 PAK4 DAAM2 CAVIN2 METRNL RBMS3 XPO6 FTCD METTL15 APC2 TMEM59L KIF18A MTOR CDK3 LPAR1 CGNL1 R3HDM1 PYGB TRPV1 VTN DEPDC1 CAPN12 NUP205 FBLN1 MPRIP NHSL1 ZNF670 ACAP3 MLYCD ITIH2 ATP2B4 DHX16 SLC7A9 ZNF138 GALNT9 ACR CSF2RA PIWIL4 TMEM39A ELAC1 KCNT1 SNX20 MTA2 LRWD1 BNC2 ZAP70 SCLY PSTPIP1 ANAPC5 RUBCN SHISA3 IFT81 ADCK2 ZNF843 ATXN2L JAM3 KLF9 MCM5 WDR97 OLFML2B VPS8 SKP2 CLBA1 GRM4 TBCD ADAR PRKACB SH2B1 DIS3L2 VSTM4 RAI1 BTN2A1 HDHD3 AMZ1 ZWILCH DDX54 RSRC2 P2RY11 NDUFS2 BRD8 FGA FASTK OTUD6B SLC5A6 SLC16A9 ZNF212 TRIM46 KIF4B MKRN1 PLEKHH3 ARHGAP20 FAM78A
Column: Table5.XLSX-Table_S2-Characteristics
Caption: Click here for additional data file

Paper: PMC9041415
